Source: Rummagene, which extracts columns of genes from supplementary tables. Genes are given as human symbols even where the study used another organism, and not in the table's order.

Genes (15): H2BC1, H2BC10, H2BC11, H2BC12, H2BC13, H2BC14, H2BC15, H2BC17, H2BC3, H2BC4, H2BC5, H2BC6, H2BC7, H2BC8, H2BC9
Column: v1.xml-Table_1-Gene_Name

Paper: PMC12167159
